Paper: PMC6742348
Source: Rummagene, which extracts columns of genes from supplementary tables. Genes are given as human symbols even where the study used another organism, and not in the table's order.

Column: pone.0222233.s004.xlsx-S2_Table-S2_Table_Target_fusion_partner_regions
Caption: fusions in the COSMIC database were included in our analysis pipeline (see Methods and **S2 Table**)  Target fusion partner regions.(XLSX)  Click here for additional data file
Genes (21): TPM4, MSN, EML4, DCTN1, WDCP, KLC1, VCL, HIP1, TPM3, SQSTM1, SEC31A, CLTC, TFG, KIF5B, CARS1, STRN, FN1, RANBP2, PPFIBP1, ATIC, NPM1
